Source: Rummagene, which extracts columns of genes from supplementary tables. Genes are given as human symbols even where the study used another organism, and not in the table's order.

Genes (5): CENPN, CDCA2, MELK, NCAPH, UHRF1
Column: fimmu-15-1351908.nxml-Table_2-Gene; fimmu-15-1351908.nxml-Table_3-Symbol

Genes (7): RELA, NRF1, FOXC1, TFAP2A, SREBF1, NFKB1, GATA2
Column: fimmu-15-1351908.nxml-Table_4-TFs_miRNAs

Paper: PMC11165063
